Source: Rummagene, which extracts columns of genes from supplementary tables. Genes are given as human symbols even where the study used another organism, and not in the table's order.

Genes (11): BMAL1, CEPT1, CERS2, CHKA, CLOCK, CRY2, DBP, HPRT1, NFIL3, PER2, UGCG
Column: pbio.3001725.s006.docx-0-Target_gene
Caption: genes hypoxanthine-guanine phosphoribosyltransferase (HPRT) and S9. Primers used for this study are listed in **S1 Table**  Sequences of quantitative RT-PCR primers.(DOCX)  Click here for additional data file

Paper: PMC9348689
